Paper: PMC4655797
Source: Rummagene, which extracts columns of genes from supplementary tables. Genes are given as human symbols even where the study used another organism, and not in the table's order.

Column: supp_sfv091_sfv091supp.docx-0-Gene_Symbol
Caption: Supplementary Data
Genes (139): ACE, ACTN4, ADAMTS13, AGT, AGTR1, AGXT, ANOS1, APOL1, APRT, AQP2, ARHGDIA, ARL6, ATP6V0A4, ATP6V1B1, AVPR2, BBS1, BBS10, BBS12, BBS2, BBS4, BBS5, BBS7, BBS9, BMP4, BMP7, BSND, C3, CA2, CD2AP, CD46, CDC5L, CEP290, CFH, CFHR1, CFHR2, CFHR3, CFHR4, CFHR5, CFI, CHD1L, CLCN5, CLCNKB, CLDN16, COL4A3, COL4A4, COL4A5, COL4A6, COQ2, COQ8B, CTNS, DGKE, DLX5, DLX6, DMP1, DSTYK, EYA1, FGF20, FGF23, FN1, FOXC1, FRAS1, FREM2, FXYD2, GATA3, GLA, GLIS2, GRHPR, HNF1B, INF2, INVS, IQCB1, KCNJ1, LAMB2, LCORL, LMX1B, MET, MKKS, MKS1, MUC1, MYO1E, MYOG, NEK8, NHERF1, NPHP1, NPHP3, NPHP4, NPHS1, NPHS2, OCRL, PAX2, PDSS2, PHEX, PKD1, PKD2, PKHD1, PLCE1, PTPRO, REN, RET, ROBO2, RPGRIP1L, SALL1, SCARB2, SCNN1A, SCNN1B, SCNN1G, SIX1, SIX2, SIX5, SLC12A1, SLC12A3, SLC34A3, SLC3A1, SLC4A1, SLC4A4, SLC5A1, SLC5A2, SLC7A9, SLIT2, SMARCAL1, SOX17, TMEM67, TNXB, TP63, TRAP1, TRIM32, TRPC6, TSC1, TSC2, TTC8, UMOD, UPK3A, USF2, VHL, WNK1, WNK4, WNT4, WT1, XDH
